Gene lists read by software from the paper's tables and supplementary files (Rummagene). Names were converted to human gene symbols, whatever the organism studied; row order is not kept.

Genes (5): NOS2 ARG1 GAPDH TNF IL10
Column: nihms-1661681.nxml--Gene
Caption: TNF-α and NOS2 for inflammation and ARG1 and IL10 for remodeling (see probes in **Table 2**)  Taqman gene expression probesGAPDHNOS2TNFIL10ARG1

Paper: PMC7990315
